Source: Rummagene, which extracts columns of genes from supplementary tables. Genes are given as human symbols even where the study used another organism, and not in the table's order.

Genes (16): CAT, NOS3, HAS3, ABCC5, RARG, NCF4, CYBA, ETFB, UGT1A6, ABCC1, CBR3, ABCC2, RAC2, CELF4, SLC28A3, GPR35
Column: 40959_2020_60_MOESM1_ESM.docx-0-Gene
Caption: DNA extraction was performed using QIAgility™ (Qiagen™, Cat #900**1**)  Additional file 1: Table S1. Primers amplifying DNA including the identified SNP for identification of previously identified missense variants associated with anthracycline cardiotoxicity. Table S2. Sex, age at diagnosis and tumour type of study cohort*. Table S3. Published single nucleotide polymorphisms (SNPs) associated with anthracycline-induced cardiotoxicity

Genes (17): SOD2, HAS3, CYBA, ETFB, SLC28A3, ABCC5, RAC2, GPR35, ABCC2, RARG, UGT1A6, NCF4, NOS3, ABCC1, CELF4, CAT, CBR3
Column: 40959_2020_60_MOESM1_ESM.docx-2-Gene

Paper: PMC7243302
